Paper: PMC11321995
Source: Rummagene, which extracts columns of genes from supplementary tables. Genes are given as human symbols even where the study used another organism, and not in the table's order.

Column: 41556_2024_1460_MOESM2_ESM.xlsx-Supplementary_Table_8-Supplementary_Table_8_OTX2_binding_peaks_and_motifs_on_LASR_genes_and_OTX2-regulated_DSGs; 41556_2024_1460_MOESM2_ESM.xlsx-Supplementary_Table_8-Unnamed_1
Genes (41): EIF4A2 NFIB TRAK2 ZNF207 PPHLN1 MADD CERS6 KIF1B NDUFV3 RBFOX2 SPTAN1 ILF2 PLD3 DST MATR3 TRA2A APP DDX5 CCAR1 ALDOA SNRNP70 HNRNPC GUF1 EPB41L3 PXN UQCRH EIF4G1 R3HDM2 HNRNPH2 HNRNPM ILF3 HNRNPDL DENND5A NIN SEMA6D HNRNPH3 WNK1 SMG7 ACIN1 ERP29 OGA

Column: 41556_2024_1460_MOESM2_ESM.xlsx-Supplementary_Table_9-Supplementary_Table_9_Unique_genes_with_exons_significantly_correlated_with_OTX2_expression_in_Group_3_and_Group_4_MB_tumors
Genes (649): NDUFA13 BRCA2 NUBP2 PICALM ARHGEF10L ENKD1 RREB1 ZNF385A PAXX ICMT ZNF397 ADAM23 BPTF CDC42BPA MBNL2 USP28 AMY2B PBX1 HDAC9 GSE1 MED24 DNAJC5 RACK1 NPRL3 NDEL1 PHLDB1 CNPY2 ENAH CADM1 ATP5PD RAP1GDS1 PBRM1 COASY COMMD9 TMEM11 RHOT1 TTC19 MPZL1 APLP2 AP3S1 MSL1 SSBP4 DTNB MPPE1 SPAG9 RYK BEX1 PPM1K DNAJB5 DGUOK LRRFIP2 KCNH6 C2CD5 ARPP19 CNKSR2 NF2 TCF7 ITPRID2 DNM1 HSD17B14 CLDND1 MCRS1 PAAF1 MYB RPL18A SULT4A1 APOO RUFY3 QTMAN FNBP1L AP2B1 EIF3F STX2 GABARAP UBE2G1 PAQR3 TTC8 SNAPC5 CASK CERT1 BANF1 NMRAL1 R3HDM1 MTMR14 MAP3K9 SUN1 SEC31A AP1AR COQ4 PRMT2 USP40 SLC44A2 RGL2 RPL36 ARID4A PITHD1 BRD4 GPS1 NCDN BRPF3 DEPDC5 AGAP3 KLHL20 LYRM1 ZNF687 MICOS10 EPB41L2 CANX ZNF655 GFM2 SEMA3F SDHAF2 PTPRD TPD52L2 UBE2D3 FAM184A PLEKHA5 SMARCC2 ZMYM5 CHCHD6 ZZEF1 DCTN4 PTGES3L CENPA CYRIB SCMH1 ZBTB8B ZNF592 SRCAP GOLGA4 ANK2 KIF2A APTX NAP1L1 CACNA1F CBS ABI1 TRIP10 ERGIC3 NDUFA8 SLC43A2 PAM ZNF415 NRCAM KAT2A SNAP91 TLE2 COX7A2 FOXP1 SAP30BP PSAT1 CHID1 DDR1 ST7 B3GALNT1 RWDD2B ZYX PKD1 ZNF692 APMAP MGAT1 MAP2 CLK3 CAMTA2 GSTA4 USP10 SLC12A2 TPGS2 ACTB RBFOX3 CDK5 TRIM16 PTCD3 BOD1 ATF7IP SUSD1 NRL LZTFL1 FOCAD MACF1 CCNB1IP1 WNK1 SMARCE1 PLD3 PLEKHA3 DBN1 LMAN2L CPNE1 MSANTD3 LETMD1 SANBR CNIH2 CROCC ADD3 MADD CSTB CLSTN1 RBFOX2 ARHGAP17 DNAJC19 ILF3 RPL27A ARL16 SPATS2 RFC4 BNIP2 MTCL1 RPS3A ADCY3 DLGAP4 CEP192 C1orf216 SYNRG LRCH1 FGFR1 PTPN9 GNB3 NHSL1 PTPRF TTLL5 DST ERI3 TBC1D17 FERMT2 ANKHD1 CIBAR1 ARVCF SGCE EPS15L1 CARM1 CACNA1G NCOR2 DDX42 AGFG1 NARS2 OS9 SRSF11 MAPK9 SDHAF3 PDZD11 PCLO SFT2D1 DNAJC21 CCDC142 ZNF300 MORF4L2 ATP1B3 KLC1 UBE2D1 HNRNPD EPB41L3 ATXN2 PCIF1 R3HDM2 AIFM1 CNNM3 MICU2 PABIR2 COPS5 FHOD3 SLC25A11 CD9 RPLP0 CEP41 SKP1 NSMCE2 CRTC2 PLEKHM2 CAMK2B ZNF711 U2AF1L4 TMEM63B EIF3G FAHD2A MAN2A2 TNRC6B AHI1 MBD1 RNF130 CTBS ADGRL3 DNAJC7 MACO1 ARHGEF40 TPT1 CDC27 PRDX5 BLOC1S6 SLC30A5 BTN2A1 PUF60 RAD23A IFT172 FAM228B MRPL42 MSH5 CALU RAP1GAP TM2D3 ZNF610 MEST WBP1 MYO18A MTRR SCAMP1 ESYT2 WDR41 DSTN DMD NOL4 SSBP3 C12orf75 ZNF708 DDX31 NDRG2 SEC11A ACLY TP53BP1 FAM168A DENND6B PABPC1 TSPAN5 KIDINS220 PRPF31 PI4KB ACADVL ZNF584 STXBP1 NAF1 DNM2 COQ9 TOP6BL NDUFAF6 NRXN1 TXNDC17 TMEM39A ZKSCAN3 MGME1 C6orf89 GDI2 FKBP7 SMAD2 DYNC1I2 ADIPOR1 EVI5L SEC16A GYG1 SLAIN2 POLDIP3 PTK2 SEZ6L HM13 PPFIA1 BAK1 GOLT1B NFASC TAOK3 INPP5K CDCA7 CCDC30 HSF4 MAP4K4 CENPM ATG13 SYNGAP1 ACHE PRPF8 HIPK1 P3H3 VPS72 AKAP11 FBH1 CLTCL1 PLP2 DAB1 ZMYND11 AP1G2 ENDOV MIS12 NCAPG2 PPIP5K2 TARBP1 HPS4 CCDC150 TOP3B DENND1A RNF114 VANGL2 PATL1 USP54 SPIRE1 DLG3 HNRNPC PSMD5 MAGED2 MELK SLC27A5 MAPK1IP1L KAT7 FAM204A SLC35B3 ELAVL2 EXOC1 MDH1 GOLGA2 VPS29 WNK2 ARID1B FKBP14 CLK2 CBX3 PCBP2 NLGN2 VARS2 EIF2B5 CSE1L LARP1 LSM12 SCAMP3 RPGRIP1 SELENOW GAB1 SUMF1 RPL23 RNF146 MRPS10 SF3B6 MPV17 GNAS PPHLN1 MNAT1 TTI1 SLC25A14 PPP2R5C NCOA5 RNASEK ADD1 CDK8 CHD3 PAQR4 EMC8 SRRM1 PHF21A SLC35B1 TOMM34 SLC39A9 KIAA1191 TRA2A BICDL1 MAP4 CERS5 RBM26 CUL7 RPP14 TJAP1 LMO7 KIF1B NIPSNAP1 SOS1 GPHN DAP3 SV2B AVL9 BIN1 IPO13 EPHA8 SUGT1 MAP3K4 ATG4B P4HA1 DOCK9 CMC1 PRDX2 UGP2 PPP1R21 CEP95 PFDN5 ERCC6 STX3 ATF4 MYCBP2 CLTA TCF7L2 PLCH2 SH3GLB2 FAM162A PIH1D1 MTSS1 STAU2 COX6B2 GSK3B SPPL2A EVL KIF1A MDH2 ADGRB2 CAMK1 EME2 BRD8 ENTPD6 SFSWAP RWDD3 WASHC3 TBC1D23 SMPD4 TMEM205 EMC10 MED12 RAC1 CENPI WASF3 HNRNPUL1 DLG1 UBE2K MDC1 ACTN1 RPS6KB2 RBM25 MPP3 DCLK2 ITGB4 ITSN1 ZFYVE21 ESD MAK HERC4 THTPA CEP164 DEPDC1 ARHGEF1 SEH1L PTBP2 COX20 PITPNM2 TNRC18 MAGI1 POU2F1 LAMB1 MPRIP UBN1 TPM1 PRKDC CLASP2 SGSM2 EEF1E1 DYM C1QTNF1 DDX39B DDB2 AGTRAP INTS10 SEC24C CCM2 TDRD9 GRIK2 FLOT2 RIMKLB CITED1 SYNE1 REPS1 DNASE1L1 SUPT20H CELF4 TRMT6 SORBS2 PDE2A TCEAL8 ARFIP1 PRKAG1 CACNA1B EIF1 IMPDH1 DNM1L TAF15 ADAMTS10 SHF RHO APBB2 ARMCX2 KMT2E TM7SF2 OBSL1 VAV2 MOSPD1 CTNNA1 MARK3 SYNGR2 HDAC10 CSDE1 FHOD1 ATP2B1 NRBP1 GTF2I MEAF6 NUMA1 RPA3 SARNP TSPOAP1 MAGED1 SRSF9 RNF34 NFIX ZEB1 SELENOT PHACTR4 NFU1 GIT2 RAD17 VTI1B OGA MEIS2 YPEL5 TMEM126B PPFIA2 MAST2 CADM2 MFF N4BP2L2 LRP2BP NEK1 CNOT9 CDH24 NCAM1 ERRFI1 TJP1 DCAF6 DGKG MED16 SAAL1 RBCK1 CRTC1 AUP1 EEF1AKMT1 UBR3 CADPS SNAP23 NGLY1 ARHGAP23 MED4 GALNT13 SNRPG RNF10 RPS24 SPATA20 RRP1 NEO1 ISOC2 ABI2 ACIN1

Column: 41556_2024_1460_MOESM2_ESM.xlsx-Supplementary_Table_9-Unnamed_2
Genes (1319): WSB2 PAXX CDKAL1 ST18 SPIN1 PRR14 LDLRAD4 SMTN RAD17 SPATA20 TPM1 EDC4 PACRGL MELTF MAPT NPRL2 SFT2D1 TOR2A IFT43 TPGS2 MED24 ZMYM3 SORBS2 DAAM1 RALGAPA1 CLK4 ARHGAP33 HDAC5 CACNA1H WBP1 RABGGTA HRAS CBS WDR7 MANBAL NAPA CDK20 CCDC82 NFASC KAT7 KLC1 PDCD4 SRSF9 CDIPT CDK10 GBA2 FNBP1L CACNA1B LRIF1 DTX2 DCAF5 TJP1 NLRX1 ALDH3A2 GGH FBN3 MTCL1 PPIP5K2 ALAS1 UBE2G1 TMEM222 CDO1 DDX42 PARP6 LDAH NUDT7 MAGED1 XPNPEP1 TSC22D2 RTN3 PCM1 ALKBH1 TYK2 OCRL NSMAF VTN TMEM50B VAV2 CKAP2 SUMF2 ZMAT1 PAF1 NQO2 LRRFIP2 SNX16 TTLL3 MAGI1 SYNE2 LMO7 RIMS2 CDK5RAP1 SLC66A2 PPP6R2 SRSF11 NMNAT3 MAN2A2 RRP1 LDAF1 SMIM7 RACK1 SAXO6 OTUD5 UNKL RNF220 CAMK2B AKAP11 MYCBP2 MEF2D AKIP1 ETFRF1 KIF12 CD47 PPP2R2A BNIP2 OCEL1 SAP30BP FMNL3 ODF2 PPFIA4 KIDINS220 REEP5 KMT5B TMEM126B TOM1L2 RPLP0 ZNF706 SGSH CUL3 NFIA PICK1 PNISR DNM2 ACTG1 POLR2E SGSM3 MICAL3 MPRIP GPRASP3 FNBP1 POMT2 PHKB PLEKHM1 DAB2IP ABI2 ZNF471 DNAJC5 RAC1 ZBTB43 COQ9 WDR73 UGP2 EPB41L4B MEST CACNA1A CRTC2 SLC44A2 PTTG1IP MRPL42 THAP8 FKBP7 MPDZ ZNF671 HEXD GRIA2 CCDC136 SLC30A5 NPHP3 PAK3 ATP13A2 FOCAD NT5C3A SCAMP1 R3HDM1 TP53I11 AP2B1 HINFP SLC43A3 COX5A BAG6 FLYWCH1 PPP1R21 ZNF43 LAMB1 SHARPIN TOP6BL PHACTR1 PTBP2 GSTA4 ZNF415 MRPS10 FMNL2 POLR2F SPATS2L TMEM214 HIRA LMBR1L DDX39B GABARAPL2 HADH SNAP91 STX18 RBM26 CELSR3 UBN1 EYA3 ITSN1 UNC79 AGFG1 ZMYND8 HNRNPC KANSL2 C1D RPAIN DZIP1 MBNL2 MTMR14 RASSF7 MARK2 CAMSAP3 NLGN3 LARS1 L3MBTL2 RAF1 KIAA1191 GTF2IRD1 CRBN EBPL PRELID3A RPTOR TMEM25 RPS5 EXOC7 BICDL1 CCDC92 AMPH ARHGEF10L MAP2 ZMYND11 MCF2L CEP164 AP3S1 ARHGEF25 PHF21A CANX DEF8 DCLK2 RNF130 SEZ6L2 NUBP2 TMEM14B TTLL5 CLDND1 IMPDH1 DAP3 SYNGAP1 FARP1 ZBTB8B LSM4 CDK12 GGCT NTM UTP11 SEZ6 MTSS1 PRPSAP2 ASIC1 ZC3H14 DCLRE1B LYRM1 TARBP2 MTMR3 CLIP1 WDR6 UBXN2B NPR2 NRCAM MLLT6 CNNM2 TNRC6A ZNF532 SPAG9 RPS6KC1 CACNA1F SSBP4 SRSF6 NDRG4 RWDD3 GSK3B PKD1 PLEKHM2 MAPK9 SPECC1L NPM1 STIM1 SLC25A12 AIP ATXN1 KIF2A RELCH MAP3K9 CCNL2 EXOC1 SLC12A2 PTPRS FAM228B WHRN C6orf89 SLC25A14 NAP1L1 RBM3 PLXDC1 ZNF266 KANSL1 ESAM TSR1 FDX1 RFWD3 MARK3 TTC3 NPRL3 ZNF346 CYBC1 ATG13 SMARCE1 ZNF655 ITPRID2 ATXN2L NUB1 TBC1D14 ANKRD37 ATG10 CTNND1 AP1B1 EIF4H ZFAND1 ADGRL3 ADAMTS13 PPP6R3 SLC26A11 DCUN1D4 GRIK2 OGDH HSF2 NDST1 ISYNA1 NTRK3 MAP3K4 XRCC6 HM13 IFT88 PPIL2 TNRC18 MYEF2 NDUFA8 PHF14 GIT2 NRXN3 PTEN PABIR2 AFG2B XRCC2 ANKRD46 CARM1 DTWD1 BNIP1 MFSD11 RAD9A DLG3 ZCCHC17 FXR1 ARVCF ZNF687 CENPQ FBXO44 HYLS1 CKAP5 GOLGA2 ANKRD49 RBM6 FERRY3 DLGAP4 METTL26 PTCH1 ZNF76 IFT46 TAOK3 DTX3 NT5C NCAM1 LEMD1 DEPDC5 CCDC88A RRAGB LMAN2L ASRGL1 ACOT9 CCDC91 DALRD3 TBC1D17 CERS5 GRK4 ARMCX6 PRR3 SAT2 RPGRIP1 CCNT2 PTCD3 BUD23 GPHN MOSPD1 ADD1 FAM114A2 SYNC DCXR NOL4 ATP6V1B1 TCF25 TM2D3 NSMCE2 SNAP23 RPS6KL1 CTC1 AVL9 SF1 TNPO3 TRPC4AP SEZ6L ZFP90 BIN1 ZFAND5 CREM UCHL5 REPS1 SGIP1 CDK16 FLNA CLSTN3 PLA2G6 ACAA1 BRF1 ATP9B CADPS2 CDH24 TSPAN5 MAPKBP1 FAXC LGMN RUFY3 NRXN1 NUPR1 BRAT1 CPSF6 ARHGEF40 MZT2B ACYP2 BLOC1S6 CRTC3 PXK BCLAF1 TMEM39A CTNND2 ZEB2 SUPT20H DDX49 TPD52L2 EPS15L1 TCF12 PRIMPOL DHRS11 ATXN7L2 GAB1 WASF3 MRTFA DYRK1B ARFGAP1 PRPF8 ALG11 LGALS9 MICOS10 BPTF SEMA6D TELO2 VARS2 STX3 PCGF2 CACNA1G AFF3 DCUN1D5 RIMS1 FAM131A HDAC3 C6orf136 ZDHHC5 FKBP1B LPCAT4 SLC3A2 RTN1 NASP RBFOX2 RPS15A PARP11 SHF PORCN PUF60 NAP1L4 CCNI DNAJC7 ABHD14A NADK NUP62 CNOT9 ARMCX2 INTS3 CHMP4A DELE1 CLK2 SRRM1 NEK1 BRD2 KLHDC8A RANBP10 N4BP2L2 GALNS ERI3 SOBP SIMC1 KMT2E CLTA ESD VEGFB TMEM141 RAPGEF1 PDE2A DTNA VPS72 U2AF1L4 CIC GRIK5 PLEKHB1 RAP1GAP VPS29 USP28 COP1 USF2 NSMCE1 SAXO4 LRRC28 ZNF182 FHOD1 CELF1 LIN7B EMC10 GTF2I NT5C2 WDFY3 GOLGA4 ZNF528 SMPD4 SLC25A19 NSFL1C AGO4 PDE4DIP DDX39A SARAF UBE2D1 BKGD TMEM70 EBF1 CORO1B ZSCAN16 EPB41L1 LAMTOR2 POLD1 PRMT5 NCKAP1 EEF1B2 PANK1 DDX31 EPB41L3 CD9 DNASE1 UAP1 TCF20 PABPC1 HNRNPA1 ZNF610 POU6F1 CSE1L TTYH2 PDP1 ZFYVE21 ATP1B3 SCAPER LRP2BP ALG3 RPS24 NEURL4 RNF167 OGA RBX1 AKAP8 SHANK1 CHL1 ICMT THNSL2 GDAP1L1 MPP3 DDR1 TAF6 SNCAIP RFFL CNOT2 NCOA5 ABLIM3 DTNB GRIPAP1 ENTPD6 IPO13 JMJD7 SOS1 ZDHHC15 GPR176 DST FBRSL1 CELF2 DNAJB5 CBFA2T2 CCDC183 TARBP1 EWSR1 LSM14A DCTN4 ABCA5 ITGA2B SEH1L FBXL4 AKNA ARMC8 TSC2 DGKG OTX2 GPX4 HAUS4 RHBDL3 TANC2 VEGFA EVL MAP7D2 HDAC10 VANGL2 MGST2 ZC2HC1A TRAF3IP2 FGFR1OP2 OGG1 PSMG3 TLE2 TAF11 TWF1 IFT20 STX16 FAM76B SPIDR PLEKHH1 PTPRF CADM1 GPM6A ZNF680 ZBTB33 ZSWIM4 C6orf62 RBCK1 PILRA AXIN1 SENP5 RPA3 KLHDC10 UBXN6 GGTA1 MORF4L1 CFAP44 DCAF10 ORMDL1 TNK2 FUZ BABAM2 ABHD6 SCLT1 SNX17 MYO6 TTC7A CTNNA2 PSEN2 SEMA6C AAAS QRICH1 CARD8 RPGR VAPB SRCAP SH3BP2 SLC39A4 ATAT1 CHRM3 CPXM1 TMEM259 ELAVL2 PCBP4 PITHD1 THBS3 PDCD10 SFI1 YDJC SRM INTS10 ARNT NREP RPL10 FSD1L MEGF6 VLDLR PIAS2 AKR7A2 NHSL1 LRRC45 SLC2A11 FAM184A PILRB FAM168A DAXX ERBIN PLEKHA5 PATL1 TEPSIN GALNT13 PAM GFM2 PPP2R5B MEIS2 WNK1 TNFRSF25 ERC1 SLC25A1 ABI1 PPP2CA HERC4 CLASP1 ELAVL4 COX7B LRRC27 RUNX1T1 CRTC1 DSTN CRIP2 PALM TTC19 NFIX CCSER2 CSAD PITPNM2 ACIN1 CDC42 CMC2 SRSF3 MZF1 NELL2 CUL7 ARPC2 EXD3 UNC5B IQCK ETFDH GPRC5B TBC1D25 BEGAIN ACYP1 SLC41A3 ARHGAP21 MPHOSPH9 SLAIN2 PI4KB PTPRD DOCK9 ACBD4 LRRC47 BRSK2 WHR1 DGLUCY TRMT1 POU2F1 LENG8 PCSK4 CWF19L2 UBAC2 NEO1 CWC25 TXNDC11 AIFM1 RFX5 ANKRD12 AKAP8L GDPD5 NCK2 CEP95 UNC119 BBX PIGX SPOUT1 GYS1 ZNF195 LDB2 RNF141 TUBB3 U2AF2 CSNK1A1 MEIS3 TUSC3 PRL DENND1A CDC25C TAF15 AFDN BAK1 HPS5 APBB2 BLCAP NF2 SBF1 CHKB AGBL5 EHBP1 MKNK1 BOK TRMT11 CCNB1IP1 MDH2 IFT52 GLCCI1 GRAMD1A SULT4A1 OBSCN ERRFI1 ADIPOR1 UBE3A ABLIM1 MBD1 NDUFS2 DNAAF2 CADM2 UBE2T LIMCH1 BRCA2 PCBP2 CRYZL1 USP40 TBC1D23 MRPL48 FAAP100 TMPO PREPL TEAD2 NCOR2 CARMIL2 NCDN TAPT1 ZNF417 EPB41L2 ITGAE WNK2 ZNF135 PTPRA DMTF1 DGCR8 ZNF761 PHPT1 DNM1L TCERG1 PPFIA1 HIPK1 ANKHD1 TMEM63B ZGRF1 SLC17A7 PRR5 LPIN1 TERF2 RHOT1 TNRC6B VTI1B AP1G1 NARS2 CSNK2A1 SV2B AIMP2 CAMTA2 PAXBP1 CAPZA2 SSR4 INO80E SPDL1 TTC28 DBN1 RASAL2 WDR41 AP1AR NRBP1 SLC35B3 NOP56 TNPO2 ZKSCAN5 NAB2 ARV1 SPPL2A PCBP3 SPTAN1 RIMKLB SKP1 TDRD9 QTMAN COBLL1 MAPK12 TMUB2 ATP2B1 LRCH1 ZNF397 PPHLN1 MSI1 MCM9 PPM1K BECN1 USP34 NCSTN EMC8 STYXL1 ARID1B TJAP1 SUSD1 SEMA3F PDZD11 DGUOK SLC35F3 MRPL32 TAF1C PPA2 RPS6KB2 NUP85 CACNA1C EVI5L SYNRG ZMIZ2 FAM133B ANKLE2 EEF1AKMT2 SERPINH1 PICALM NSRP1 DNAL4 POLDIP3 TPRA1 DYM GRB10 DDB2 CAMTA1 DPP9 CHID1 SLC39A9 MYRIP MAP4K4 EPB41 SCP2 BANP YWHAQ OFD1 PCYT2 ARL16 CTDNEP1 FAM222B SLC24A2 RPS2 DNM1 RBM25 MADD AKT2 GRM2 ATXN2 CASK TCF7L2 TRIM33 HSD11B1L SPEN KMT5C YIPF3 CLSTN1 PHLDB1 PLCB4 STAU2 B3GALNT1 UPF3A MGRN1 MORF4L2 MACROH2A1 SYNE1 COMTD1 SLC25A29 C12orf75 HGS RAD52 METTL6 LHX2 KCNQ2 SLC8B1 SHISA5 ZNF197 SATB1 ACTN1 DGKQ NUMA1 RNF34 ATP2B3 ZNF138 KDM4C SPAG6 CSDE1 TXNL4A CNKSR2 EZH1 MKS1 ZNF18 CHD4 AP1S2 HMGXB3 YIF1A AATF TIMMDC1 INF2 MSL1 PRPF31 PRKCSH PIK3C3 PCLO SAP130 AKT1 HDAC6 PTPN9 CDCA3 ENAH TMX2 NELFA ANKRD13A MCCC2 PLEKHA3 ARL9 MACF1 NCAPH2 CDK2 LAS1L ZNF711 PTS EHMT2 SLC43A2 RGS12 ELP2 ST6GAL1 ANKRD36C SH3GLB2 KIF1B SIRT7 UBXN1 MBD2 BBIP1 MTHFD2 DNAJC10 BMP1 R3HDM2 RNF10 SENP1 RIN3 SLC35B1 EIF3F CACNA2D3 TRO CCND3 ENDOV UNC50 CLIP2 PMS1 CADPS ZNF708 ST7 PCNX2 USP54 LRCH3 ACACA TACC2 ALS2 EIF4E MED16 SETX FHIP1B TNRC6C ITPA ENOX1 TRIM9 COA8 DCAF16 DCTD SLC38A2 CAMSAP1 GTF3C5 WIPI2 PARD3 PRKAG1 TRAK2 HNRNPH1 CNPY2 KRABD4 MFSD8 NDRG3 ANK3 ANO8 CHD1L ISLR2 APLP2 LMTK1 SPIRE1 SLC35A1 MAST2 RREB1 ZNF548 UEVLD QDPR SCFD1 AGPAT1 VDAC3 LSM7 KLHL23 AHI1 ADGRL2 KIF1A NRXN2 TMEM161B ATP6V0B FBXO16 SNX21 DLG5 C2CD5 CNIH2 CNNM3 TBC1D5 P3H1 NRL UBAP2 FLOT2 SRSF10 USP33 ABCD4 PRELID1 FERMT2 CROCC PPFIA3 ZFP62 PHC1 TNFSF12 BRPF3 MXD3 RNF146 SGCE PDZD4 IQSEC1 SEC24B MAP4 PPM1D AGAP2 CERT1 SMPDL3A FAM13B NFIB TPT1 SUOX ZNF227 GNAS SH3PXD2A CDCA7 CALCOCO2 SMAD2 QRICH2 TIA1 EFCAB13 MAGI2 TTL ZNF664 TXN KIAA1328 STXBP1 TUBA1B RERE ERC2 METTL15 APMAP PLXNB1 PKIA FYN TMEM87A ACLY DAG1 GSE1 SDHAF2 PEX2 RMND5B ADD3 RGS7 TTC8 GNB3 TSR3 ZNF385A CPNE1 MFF EIF4A2 ATG4A TMEM183A GRIP1 MLST8 ARHGEF11 UFD1 CADM3 ZNF254 CLTC TIMCC ALDOA ARPP19 KCNC3 AKR7A3 NUP54 PRKRA EFS CNTN1 PBRM1 TTI1 POMT1 ACADVL ZNF584 PSMD1 HPS3 MPI MEAF6 FAM241B APBB3 AAMDC CCDC30 C1orf159 ELP4 FAM234A AMPD2 FBXO3 SCG3 FGFR1 CLASP2 TMEM94 CHD8 FRMD4A EXOG RNF38 RNF114 EIF4E2 MYO1D SLC22A23 CMTM7 BSG ISOC2 PSMA6 SORBS1 RIT1 DDX59 ABR PSMD5 GPR155 FYRD1 CELF6 MPZL1 ODF2L ENKD1 LMBR1 RWDD4 CLTCL1 RPRD1A HEMK2 FHOD3 ILK RBFOX3 MIMS1 NDRG2 PRRC2C DCLK1 DNMT3A MAK RPL27A GPR68 CELF4 LRRC23 ACTB FGF13 C11orf58 PHF1 CAPZB SEC22C SEC16A DYNC1I2 ZNF337 TULP1 ATP11B SEC24C SMARCC2 BOD1 KHDC4 NONO TP53BP1 ALG13 POC1B KIF21A

Column: 41556_2024_1460_MOESM2_ESM.xlsx-Supplementary_Table_10-Unnamed_2
Genes (438): RAPGEF1 NRM TMEM178A RPAP1 SENP1 LSAMP CTTN BRD2 SAMHD1 ARHGAP19 TFCP2 MAP7D1 PRRC2C SLC66A2 CDK16 COA8 DOCK3 TRPC1 DOCK10 NARF ZFYVE21 AKAP10 NEK1 RTN4 ABI2 ZNF227 SMC5 SPAG9 LTBP4 DPM1 AAK1 NFIB BLTP1 CADM3 NDUFV3 APMAP TBC1D3 SNRNP70 ADD3 TCERG1 MDC1 PICALM DST DCXR ATG16L1 ARMC8 TMEM116 GIPC1 MYO1B WIPI1 MFSD2A THSD7A PTBP1 MAP3K7 RHOT1 SPATA13 NBPF10 RHNO1 CPQ MAN2A1 RAB11FIP3 FGFR1 NIPSNAP2 SUN2 ASRGL1 FNIP2 PHF19 NF2 ZRANB2 TLN1 CDK10 RPS3A TGIF1 NDUFA8 SKA2 SRGAP3 NCDN SLIT2 LRRFIP1 DNAJC25 FAN1 ANKRD10 MTMR3 GSK3B SNAP91 ZNF875 PEX19 PRRC2B EYA3 PGAP2 CLTB UBE3A ENOX1 PKD2 GRIA2 FMNL3 IMPA2 NFYA MAN2B1 DCAF6 TANC2 TSFM CACNA2D1 NIN NAE1 RBM26 MXRA7 LIG3 ADGRV1 SLC25A25 MACF1 VPS13C DIP2C SLC25A11 REV3L FKTN MKNK2 WDR27 VAV2 HUNK CHEK2 DLG3 PWWP2A SVIL GABBR1 R3HDM2 NPTN EIF4G3 DTNA OS9 CFAP298 GOLGA4 FLNB DAAM1 ECT2 ZNG1A CCNH LRRFIP2 PHLDB1 KCND3 BNIP2 FAM120B CDH24 NCAM1 ACBD5 CTSL CDC25B MYO6 IQCB1 EI24 APOO KIF2A REPS1 ASPSCR1 PAM ADGRL2 ANKHD1 ADAM23 ADCYAP1R1 ZNF133 C2CD5 TBC1D19 DMXL2 PLEC EHMT1 DGCR2 BIN1 GINS1 LARP1B ZC3H14 NRG3 SLC4A7 CADPS MADD CLASP2 UNC13B LSM14B MAP4K4 VPS37A ME3 RNF10 SEMA6A TAF8 PCNX4 NOVA1 ROBO3 CAAP1 SLAIN1 APC HERC4 GSS HAUS4 SH3YL1 RGR EPRS1 WRN COQ10B MAP2 ARHGEF11 PCNX1 MSI1 BRCC3 NAV1 EDRF1 LRRCC1 ADGRB3 FMNL2 NRXN2 FAM193B MTFR1L ARVCF ACACA PTPRS EED PTPRZ1 AK2 RAI14 CMTR1 SRSF6 THOC5 SPIRE1 MTMR1 ANK2 ABI1 FAM135A RSU1 MAGI1 HPS1 STARD9 ZCCHC17 WDR19 NASP EMSY RELCH NTAN1 PPP6R3 PCNX3 GFM2 SEC31A SRGAP2B SOCS7 GSN WARS2 UPF3A U2AF1 PMF1 SLC20A2 WNK1 SNX14 GUSB BCOR SMG6 PPP1R12A HDAC3 CEP295 TADA2A GYG2 SH3GLB2 SPDL1 KCTD20 PIKFYVE TM7SF3 ERC1 SLC44A2 ST7 KIF27 FUCA2 BCL2L13 WDR53 IRAK1BP1 TTC3 NECAP2 KCNQ3 PTPRF WDR7 NNAT DDX11 CDCA3 ANAPC5 LIMCH1 ATP11B RWDD3 KTN1 ODAD2 C1orf54 SYNE2 EHBP1 GPATCH8 SP3 PPIL3 APLP2 EPB41L3 FAM13B ATP5F1C KIAA1191 GOLIM4 ANK3 TMPO HNRNPAB SLC30A6 UQCRH GPS1 DNAJC5 ERBB4 DYNLT2B CYP39A1 DYNC1I2 TOGARAM1 DOCK7 TBC1D5 MTSS1 RCOR3 CDC42BPA DAP DHODH ABLIM1 CIAPIN1 BBIP1 TMEM68 MYSM1 B3GLCT PKN2 AFDN STAG2 FOCAD MEMO1 SS18 VEZT CSNK1D AP2B1 MFF IMMP1L FASTKD4 RALGAPA2 UBE2B ADGRL3 CRIM1 PRMT2 ZNF585B ZNF561 SRD5A3 MEST MAX SORBS1 EXOC7 NHSL1 CERT1 TSPAN9 PBX3 CTNND1 KIF2C ZNF207 MINDY3 FLOT2 FLOT1 PITPNB NDRG4 SPAST ZC3H15 ARHGAP12 NCKAP1 MMAB PDZD11 C6orf89 TMEM185A AXIN2 ATP7B PUM2 VCAN MYCBP2 UBAP2 HMBOX1 MYH10 SLC38A5 GPM6A GRIA4 ZNF195 THAP9 MEIS2 FAHD2A SPTAN1 TFDP1 DCAF17 PAPOLA PTPRD HEXD RBL1 NSUN6 NPAT ASAP2 CECR2 RBM6 SUN1 RNF121 SYNRG WDFY3 HMGCL PPP1R9A KIDINS220 AMPH CCDC14 AGAP1 DEPDC1 SLC39A13 TPP1 NTPCR CCNL2 CBFA2T2 CLTC SLCO5A1 PPIP5K2 ZNG1B UQCC6 LRRC37A2 NF1 TSEN15 OGDH PIGU KANSL3 FHOD3 ELP4 CENPE DONSON SMAD2 EPB41L1 SSBP3 NAP1L4 WSB1 MPI AARS2 AP1AR TSC2 KLC1 DOP1A MPRIP MYO5A PBRM1 STRADA

Column: 41556_2024_1460_MOESM2_ESM.xlsx-Supplementary_Table_11-Unnamed_2
Genes (31): DST SLC4A7 RPAIN GPM6A PTPRK APBA2 EPB41L1 ANKRD10 NCAM1 PKD1 MADD PARP6 ADGRL3 MSI1 TCF12 VPS13C CLYBL PTPRD DOCK4 DAAM1 DCTN4 ARHGEF7 PPP1R9A DMAC2 ASPH VAV2 CLASP2 SH3GLB1 SYNRG KIDINS220 DYNC1I2

Column: 41556_2024_1460_MOESM2_ESM.xlsx-Supplementary_Table_16-Supplementary_Table_16_Primers_used_for_validation_of_select_differentially_spliced_genes_DSGs_and_ChIP-qPCR
Genes (10): MADD HNRNPM DDX5 MATR3 ILF2 MBD1 HNRNPC ILF3 RBFOX2 PPHLN1

Column: 41556_2024_1460_MOESM2_ESM.xlsx-Supplementary_Table_17-Supplementary_Table_17_siRNAs_used_for_knockdown_experiments_in_Group_3_MB_cells
Genes (11): ILF2 PAPOLA MBD1 RBFOX2 PPHLN1 DDX5 HNRNPM HNRNPC ILF3 MADD MATR3
